Paper: PMC7670623
Source: Rummagene, which extracts columns of genes from supplementary tables. Genes are given as human symbols even where the study used another organism, and not in the table's order.

Column: 13073_2020_794_MOESM2_ESM.xlsx-Table_S1-Unnamed_8
Caption: data was first quality controlled using the QC report of the minfi R package [**2**]  Additional file 2: Supplementary Tables S1-S10. Table S1. Full list of discriminating DMRs (responder vs. non-responder) - T0. Table S2. Full list of discriminating DMRs (responder vs. non-responder) - T18. Table S3. Full list of discriminating DMRs (responder vs. non-responder) – from combined datasets T0 and T18. Table S4. Candidate genes from GWAS and methylation differences in adipose tissue. Table S5. Gene ontology enrichment analysis. Table S6. Full list of intervention specific CpGs. Table S7. Full list of intervention specific DMRs. Table S8. Full list of EWAS CpGs for weight-change. Table S9. Phenotype associations for CpGs from baseline EWAS. Table S10. Phenotype associations for CpGs from DMRs (responder vs. non-responder)
Genes (133): ACTN1 ACY3 ADGRA1 ADGRB1 AIRE AKR7L AMOTL2 ANKRD2 ANKRD30BL ARHGAP12 ARMCX4 ATG4C AURKC BCHE BCL7B BEND7 BTBD3 CACNB2 CADPS CALD1 CCDC154 CCDC185 CCKBR CDH9 CDX4 CELF1 CETP CIZ1 CNBD1 COL14A1 CRB2 CREBZF CRISP2 CSGALNACT1 CTHRC1 DACH1 DAPK1 DIXDC1 DLG2 DNAH14 DPYSL3 DUSP19 DUSP22 ERICH1 ESM1 FBXL18 FIBIN FIGNL1 GCNT2 GFPT2 GLB1L GLIS3 GLRA1 GNAS GRIK4 GRM2 GSTM5 HEPHL1 INO80B IRAK2 KCNE1 LAMA1 LHX2 LRRC27 LRRC4C MAGEE2 MBP MDGA1 MGAT1 MICAL1 MRPL21 MRPL28 MTLN MTMR11 MXRA8 NCOA4 NKX1-1 NOX5 NTSR1 NUDT12 OR4X1 PCDHB2 PCDHB4 PCDHB5 PCDHB6 PDE1C PDE9A PIEZO2 PLA2G2C PLTP PNLDC1 PRDM8 PRDM9 PRKCZ PRMT8 PSMA8 RAD18 RASSF9 RCAN1 RNF166 RNF39 RPH3AL RPS6KL1 SALL1 SBNO2 SDHAF1 SEMA3C SFSWAP SH3PXD2A SKAP2 SLC12A8 SLC39A4 SLC7A8 SLFN12 SORBS2 SORT1 SP9 SPATC1L SUN1 TBC1D20 TCF7L2 TMEM232 TPGS1 TSKS TUBGCP5 USP47 WDR88 WIPI2 WNT6 WT1 ZNF300 ZNF714 ZSCAN30

Column: 13073_2020_794_MOESM2_ESM.xlsx-Table_S2-Unnamed_8
Genes (115): ABCG2 ACY3 ADAM30 AKR7L AMZ1 ANKRD30BL ARSL ATG4C AURKC BCAS4 BCL7B BEND7 BMP2 C1QL3 CACNA1D CCKBR CDC42EP5 CDH1 CETP CIZ1 CRISP2 CYP7B1 DAPK1 DLK1 DNAH14 DPYSL3 DUSP19 DUSP22 EMC4 EPHA10 ERICH1 ESPN ESR1 FAM47C FBXL16 FBXO17 FIBIN FIGNL1 GAL3ST1 GALNT7 GCNT2 GFPT2 GLB1L GLRA1 GPRASP3 GRIK4 GRM2 GSTM5 H2AJ HOOK1 IGF1R IGFBP3 IL1A INO80B IQGAP1 IRX5 KCNE1 KLHDC7B LAMA1 LIN54 LRRC27 LRRC4C MDGA1 MRPL21 MTERF1 MTMR11 NAT1 NKAIN1 NRXN1 NTSR1 NUDT12 NXPH2 OXGR1 PDE9A PIEZO2 PLAC9 PNLDC1 PRDM9 PRKCZ PTER PXDNL RASSF9 REM2 RGS4 RNF39 RPS6KC1 RPS6KL1 SCPEP1 SDHAF1 SFSWAP SLC39A4 SLFN12 SMAD3 SNED1 SORBS2 SPATC1L SPEG SPICE1 SRGAP3 STK32C SYNE3 TMEM232 TRIM58 TUBGCP5 TYW2 VAX1 VGLL3 WAPL WDR88 WIPI2 WT1 ZNF208 ZNF257 ZNF300 ZNF714

Column: 13073_2020_794_MOESM2_ESM.xlsx-Table_S3-Unnamed_8
Genes (291): ABCG2 ABI3BP ABR ACACB ACTN1 ACY3 ADAM30 ADARB2 ADGRA1 ADGRB1 AGAP1 AIRE AKR7L AMZ1 ANKRD2 ANKRD30BL ARHGEF38 ARMCX4 ARRDC4 ARSL ASTN1 ATG16L2 ATG4C AURKC B4GALNT4 BCAS4 BCHE BCL7B BEND7 BOLL C10orf67 C1QL3 C5orf63 CABYR CACNA1D CACNA2D4 CACNB2 CALD1 CARMIL2 CCDC172 CCDC185 CCKBR CD47 CDH1 CDH2 CDH9 CDX4 CETP CHRND CHST8 CIZ1 CLDN10 CLEC14A CLK3 CMTM7 COL14A1 COL23A1 COL5A1 COL9A1 COL9A3 CRB2 CREBZF CRH CRISP2 CRYGD CRYL1 CSGALNACT1 CTHRC1 CYP1A1 DIPK1A DIXDC1 DLG2 DLK1 DNAH14 DNAJB13 DOK7 DPP10 DPYSL3 DUSP19 DUSP22 ELOVL4 EMC4 ENPP6 ENTREP2 ERGIC2 ERICH1 ESM1 ESPN ESR1 FAM120B FAM171A2 FAM47C FBXL16 FBXL18 FBXO17 FGF23 FIBIN FIGNL1 FLI1 GAL3ST1 GALNT15 GALNT7 GALNT9 GCNT2 GCSAML GFPT2 GLB1L GLRA1 GNAS GPR85 GRIA2 GRIK4 GRM2 GSTM5 H2AJ HDAC4 HEPHL1 HOOK1 HSPA4L IFITM10 IGFBP3 IL1A INO80B IRAK2 KCNE1 KIAA0319 KLHDC7B LAMA1 LHX3 LINGO1 LMNA LRCH1 LRCOL1 LRRC27 LRRC4C LTF LZTS1 MAGEE2 MAST3 MATN3 MBP MCCC1 MDGA1 MGAT1 MOS MRPL21 MRPL28 MSX1 MTERF1 MTLN MTMR11 MYH14 MYORG MYT1L NAT1 NCOA1 NCOA4 NFIX NINJ2 NKAIN1 NKAIN4 NLRP1 NLRP5 NOS3 NOX5 NPAS4 NRXN1 NTM NTSR1 NUDT12 NXPH2 OR4X1 OXGR1 PCDHB16 PCDHB4 PCDHB5 PCDHB6 PDE1B PDE9A PDGFRL PERM1 PFKP PIEZO2 PIWIL1 PKP3 PLA2G2C PLAC9 PMAIP1 PNLDC1 PNMA8A PPIF PPP1R3C PPP1R3G PRDM16 PRDM8 PRDM9 PRKCZ PRKX PRMT2 PRMT8 PRR15 PSMA8 PTGFR PTPRN2 PXDNL RAB31 RAB34 RADIL RASSF9 RBM33 RCAN1 REM2 RGS4 RHBDL2 RHOJ RIMBP2 RNF166 RNF39 ROBO3 RPH3AL RPS6KC1 RPS6KL1 RTKN RUFY1 SAMD11 SCPEP1 SDHAF1 SEMA3A SEMA3C SFSWAP SH3PXD2A SHANK2 SKAP2 SLC35B3 SLC38A4 SLC39A4 SLC6A2 SLC6A5 SLC7A8 SLC9B1 SLFN12 SMPD1 SORBS2 SORCS2 SPATC1L SPICE1 SPON1 SRGAP3 SRPRB SRRM4 STK32C STMP1 SUFU SUN1 SVOPL SYT9 SYTL1 TACSTD2 TAGLN TBC1D20 TBCD THBS1 TLE2 TMEM216 TMEM232 TNFSF8 TPGS1 TRAPPC9 TRIM14 TRIM4 TRIM58 TSKS TUBGCP5 TYW2 UGT2B17 UMOD UPRT VPS26C WDR88 WIPI2 WNK4 WSCD2 WT1 ZFP57 ZNF257 ZNF431 ZNF534 ZNF536 ZNF565 ZNF670 ZNF714

Column: 13073_2020_794_MOESM2_ESM.xlsx-Table_S4-Table_S4_Candidate_genes_from_GWAS_and_methylation_differences_in_adipose_tissue
Genes (247): ACOX1 ADAM19 ADAMTS2 ADAMTSL1 ADARB2 ADCY3 ADCY9 AGAP1 AGBL4 AKAP6 ALK ANK3 ANKRD26 ANKRD28 ANKRD6 ANKS1B ARHGAP15 ARL15 ASCC3 ASIC2 AUTS2 B4GALT5 BACE2 BACH1 BCL2 BDNF BMAL1 BMPR1B BRCA1 CACNA1C CACNA1D CACNB2 CADPS CAMTA1 CAST CASZ1 CDH13 CERS3 CFAP251 CHFR CMIP CNTNAP2 COMT CPNE4 CRB2 CRYL1 CSNK1G2 DDAH1 DENND1A DGKI DLG2 DLG4 DMXL2 DNAH14 DNAJC11 DOCK1 DOCK2 DPF3 DPP4 DPYD DYSF EBF1 ECE1 EFEMP2 EFNA5 EHBP1 EHMT1 EIF3H ELAVL4 ENO4 EPHA4 EPHB1 ERBB4 ERC2 ETF1 EVI5 EYS FAM120A FHL2 FIBCD1 FMN2 FTO FUT8 GAB2 GALNT16 GLRA1 GNAQ GRIA1 GRID1 GSK3B GTF2A1L HECTD4 HIP1 HIVEP2 HIVEP3 HMGB1 HSD17B12 IGHMBP2 INPP4B ITPK1 JAKMIP2 JAKMIP3 JAZF1 KCND3 KCNMA1 KCNQ1 KIRREL3 KLF7 KSR2 LDB2 LINGO1 LMO1 LMTK1 LPP LRP1B LRRC7 MACROD1 MAP2K1 MAP3K12 MAP3K3 MAPKBP1 MARCHF6 MARK4 MAST4 MCTP1 MEGF11 MFAP3 MLLT10 MPPED2 MSI2 MTOR MYO10 MYO1E MYO3B NAALADL2 NADK NALF1 NBL1 NCAM1 NOTCH4 NPAS3 NREP NRXN1 NTM NTRK2 NUDT3 NUP160 OARD1 OPCML OSBPL10 PAFAH1B2 PARD3B PAX5 PAX6 PAX7 PAX8 PDE10A PDE1C PDE4B PDZD2 PEPD PHACTR1 PLCG1 PLCL1 PLEKHG5 PMFBP1 POLR2M POM121C POU6F2 PRKCE PRKG1 PRMT7 PROX1 PRPH2 PTK2B PTPRN PTPRN2 RAB3GAP1 RANBP17 RBFOX3 RERE REXO1 RGS12 RGS17 RHBG ROR2 RORA RPH3A RPTOR RREB1 RTN4 SEMA4D SEMA5B SEMA6C SEMA6D SF3A2 SH3RF1 SHANK2 SIK3 SLC10A7 SLC24A5 SLC35F4 SLC39A11 SLC8A1 SLCO3A1 SNTG2 SNX29 SPATS2L SPOCK1 SRRM2 SSH2 STARD13 STX18 SULF2 SUN1 SUPT3H SYCP2L SYN2 SYT3 TBX15 TCERG1L TCF12 TCF7L2 TCTN1 TFAP2D TGFBRAP1 TMEFF2 TMEM132B TMEM212 TNRC6B TOX TP73 TRAK1 TTBK2 TTC28 TTLL11 TTLL7 UBASH3B UNC79 USP53 VGLL4 WNT7B WWC1 ZBTB16 ZBTB7A ZFHX3 ZWILCH

Column: 13073_2020_794_MOESM2_ESM.xlsx-Table_S4-Unnamed_1
Genes (148): ABR ABTB1 ACVR1C ADCY3 AGBL4 ANK3 ANKRD28 ANKRD6 ANKS1B ARFGEF1 ARID5B ARL15 ASTN2 ATP2B4 ATXN7L1 BCL2 BDNF BICC1 BMPR1B BNIP3L C14orf39 C17orf67 C19orf47 CADPS CAND2 CCND1 CD34 CDH13 CLDN20 CMIP CNTN2 CNTN5 COL14A1 COL8A1 COL9A3 CPNE4 CUEDC1 CUX1 CYBRD1 CYP19A1 DAB2 DAND5 DLG2 DNAH17 DOCK2 DOCK6 DPP4 DPYD DYM EBF1 EBF2 ECE1 EDEM2 EPHB1 EYA1 EYA2 FGFR4 FNDC3B FTO GRB2 HECTD4 HMBS HMGB1 HNRNPR HOXC13 HTT IGFBP3 IL20RB INSR IQGAP2 ITGA11 ITGA7 JAZF1 KCNQ1 LAMA4 LIN52 LITAF LRRC1 LRRC3B LUZP2 MACROD1 MAP3K3 MAPKBP1 MAST4 MEGF8 MEIS1 MEIS2 MLLT10 MPPED2 MPRIP MSRB3 MYH11 MYL4 MYO3B NCAM1 NRIP3 NUCB2 OLFM2 OPCML PBX1 PDCD6IP PEPD PHTF2 PIGC PINX1 PKD1 PLCE1 PLXND1 PRDM16 PRMT6 PROX1 RBL2 RERE RFX4 RORA RRAS2 RREB1 RUNX1 SCGB3A1 SIK3 SLC38A9 SLCO3A1 SMAD3 SSR3 STAB1 STOML3 STON1-GTF2A1L TBX15 TBX4 TCEA3 TCF7L2 TEX9 THADA TIMP2 TMEM18 TNRC6B TP73 TRIM8 TSPAN9 TTC28 UGGT2 USP3 WT1 WWP2 ZHX3 ZMIZ1 ZNF268 ZNRF3

Column: 13073_2020_794_MOESM2_ESM.xlsx-Table_S4-Unnamed_2
Genes (55): ACAN ACTN4 ADCY9 AGBL4 ANKS1B ARHGAP26 ARL15 ATP2C1 CAND2 CHN2 CHST11 COLGALT2 CPQ CROCC DNAH17 EIF3H ESR1 EYA1 FGFR4 FNDC3B FTO GNA12 GNAS GRM1 HAPLN1 HECTD4 IL1RAP IQCJ-SCHIP1 ITGB6 JAZF1 KCNQ1 LDB2 MTMR11 NELL2 NUCB2 NXN PCED1B PDLIM5 PEPD PRKCD PTPRK RPS6KA2 SCUBE1 SEMA3A SH3PXD2A SLC43A2 SMAD3 SYT3 TBX15 TBX4 TCF7L2 TGFB2 TMEM18 ZMIZ1 ZNRF3

Column: 13073_2020_794_MOESM2_ESM.xlsx-Table_S4-Unnamed_3
Genes (127): ACSL1 AGAP1 AKAP6 ALK ANK1 ANK3 ANO4 AP3S2 ARHGEF3 ARL15 ASCL2 ASTN1 ATP1B2 ATXN7 ATXN7L1 AUTS2 BCL2 BICC1 C2CD4B CACNA2D1 CACNA2D3 CAMK1D CBX7 CD81 CHST6 CMIP CPA6 CPQ DENND2C DUSP9 EGFLAM EHMT2 EML2 ERN1 ETS1 EXOC6 EYA2 EYS FAM167A FBRSL1 FBXL7 FGF14 FGFR4 FTO GABRG3 GATAD2A GLP2R GNAS GNG7 GRK5 HECTD4 HECW1 HSD17B12 HTT IGF2BP3 IMP3 INSR JAZF1 KCNQ1 KSR2 LAMA1 LHPP LRP1B MAEA MAGI1 MARCHF1 MBNL1 MRPL19 MRPS35 MSH3 MYO1E NAT1 NDUFAF6 NFKBIL1 NRXN1 NTRK2 NTRK3 NUS1 NXN OASL PANX2 PBX4 PCGF3 PCSK6 PEPD PIEZO2 PINX1 POU2F1 PPARA PPP2R2C PRKAG2 PROX1 PRPF31 PSMC2 PTPRN2 RASA1 RBL2 RBM19 RHOU ROR2 RREB1 SCTR SEC11C SH2B2 SLC16A13 SLC1A2 SLC9B2 SPTB STARD7 STARD9 TCERG1L TCF12 TCF7L2 THADA TMEM18 TNFAIP6 TTLL6 UHRF1 USP3 USP48 WT1 XYLT1 ZFAND3 ZHX3 ZIC1 ZMIZ1 ZNF257

Column: 13073_2020_794_MOESM2_ESM.xlsx-Table_S4-Unnamed_4
Genes (290): ABCG5 ACTR3C ADAMTS19 ADGRV1 ALG1 ANK3 ANKMY2 ANKRD10 ANKRD6 ANKS3 ANP32E ANXA7 ARHGAP6 ARID1B ARID5B ARSG ASIC2 ATG4C ATG9A ATXN7 B9D1 BAP1 BATF3 BAZ1A BAZ2B BCL2 BCL7A BDNF BLCAP BMI1 BRINP1 BTNL2 C17orf67 CA6 CACNA1C CACNA2D1 CAPN3 CARD19 CAST CCDC40 CCDC57 CCR1 CDIP1 CDK18 CDX4 CELF2 CETN3 CFTR CHD2 CLDN20 CLN8 CLSTN2 CMSS1 CMTR1 COL11A2 COL18A1 COLGALT2 CPAP CREBBP CREM CUX1 CYGB CYP3A7 DCHS2 DCUN1D1 DENND2A DGKZ DIXDC1 DMXL2 DNAAF11 DNAI1 DPYD DPYSL3 DQX1 DST DUSP10 DUSP22 DXO DYNLL2 EFNA5 EHD1 EIF2AK2 ELAC1 ELAPOR1 ELOA EML4 EPOP ERBB4 ERG ERN2 ETF1 ETV6 FAM120B FAM171A2 FAM194C FAM217A FARS2 FBH1 FBXO16 FIGNL1 FOXC2 FOXM1 FUBP1 G3BP1 GABPB1 GADD45A GALNS GALNT15 GATA6 GCM1 GCNT2 GCSAML GLIS1 GPBP1 GPN1 GRID1 H1-4 HAAO HCN1 HDAC4 HGF HIPK1 HOXA3 HOXB3 HOXB6 IGHMBP2 IGSF10 INSYN2A INTS6 IQGAP2 ITGA11 JAKMIP2 KATNAL2 KCNA2 KIRREL3 KLHL1 KMT2D KY LAMA2 LAMA4 LDB2 LIMCH1 LRRC1 MACROH2A1 MAEA MAPKAPK2 MARCHF10 MATCAP2 MBNL1 MCTP1 MGAT1 MGAT4C MGST1 MIPOL1 MMP20 MPPED2 MRPL21 MSX1 MT3 MTHFD1 MYH3 MYO1B NAT1 NCAM1 NCK2 NDE1 NDUFC1 NEB NEDD4 NET1 NHLH2 NHSL1 NOL8 NR2F2 NRP2 NTRK2 OFD1 OR2H2 OR2L13 P2RY12 PASK PAX7 PCED1B PCSK6 PDE4B PDE4D PDHA1 PDPN PELI2 PEPD PFDN6 PIGC PIP5KL1 PITX2 PLEKHH3 POU4F1 PRCD PRDM8 PRICKLE2 PRKG1 PRLR PSMD11 PTPRF PTPRK PTPRU PWP1 PXDC1 QKI QTMAN RAB40C RAB4A RBMS3 RCC2 REM2 RHOBTB2 RHOU RNF130 ROR2 RPL27A RPL28 RREB1 RTN4 RUNX1 SAT1 SCFD2 SEL1L SFMBT1 SFMBT2 SFSWAP SGO2 SIRAL2 SIX6 SLAMF8 SLC11A2 SLC16A6 SLC1A4 SLC35D1 SMAD9 SMOC2 SORBS2 SORT1 SP5 SPATA31G1 SPECC1 SPIRE1 SPP1 SPRY1 SRRM2 SSR3 STARD13 STEAP2 STON1-GTF2A1L SUPT3H SYNE1 SYNE2 TBC1D5 TBX5 TCF12 TCIM TEAD3 TENT5A TMEM212 TMEM238 TMEM39B TMPRSS3 TOLLIP TOX TPD52 TPM4 TRAF1 TRAPPC3 TSPAN31 TTLL5 TTLL7 TUBGCP2 TVP23C TVP23C-CDRT4 UBE2D3 UCKL1 UPF3A USF1 VARS1 WDR27 XPNPEP3 ZBTB16 ZFTRAF1 ZHX3 ZNF512 ZNF609 ZNF839

Column: 13073_2020_794_MOESM2_ESM.xlsx-Table_S4-Unnamed_5
Genes (271): ABCG5 ADCY6 ADGRD1 AKAP13 ANK3 ANKMY2 ANKRD6 AQP9 ARHGEF38 ARID1B ARMCX4 ARPP19 ARSL ASB5 ASTN1 ATP5F1A ATP6V1G2 BACH1 BARHL1 BCL2 BDNF BFSP2 BLCAP BNC1 BYSL C17orf67 CACNA1C CACNB4 CAPN3 CCDC137 CCNDBP1 CCNG1 CEP170 CHST11 CLDN20 CLEC14A CLSTN2 COL4A5 COLGALT2 COMT CPAP CPE CPQ CSGALNACT1 CSTF2T CYGB CYLD CYP2B6 DAB2 DCUN1D1 DEUP1 DFFA DGKZ DHRS4L2 DIPK1A DLK1 DOCK9 DPF3 DPP10 DPY19L3 DPYSL3 DQX1 DUS2 DUSP14 DUSP22 DXO EFNA5 EHD1 ELAPOR1 ELAVL4 ELF1 EML1 ENPP7 ERBB4 ERG ERN2 ETF1 ETV4 EXOC6 FAM228A FANCF FBH1 FBXL7 FBXO16 FGFR4 FHL2 FRMPD1 G3BP1 GABBR1 GALNT15 GATA2 GATA3 GCNT2 GGPS1 GLIS1 GLP2R GNE GRK3 GSTM1 GSTM5 HAAO HAL HAPLN1 HBE1 HCN1 HECW1 HGF HIF1AN HMGN1 HMGN5 HOXC6 HSP90AA1 HSP90AB1 IL12A INTS6 ITGA11 JARID2 KATNAL2 KBTBD3 KCNA2 KCTD1 KDR KIAA0513 KIAA0825 KIF20A KLHL1 LEF1 LIFR LIN52 LRP1B LRRC4C LRRC74A LURAP1L LUZP2 MAD1L1 MAL MAPKAPK2 MARCHF10 MARK2 MBNL1 MCF2L MECP2 MFAP1 MPPED2 MRPL21 MRPL42 MSRB3 MST1 MSX1 MT1A MTUS1 NAT1 NDUFAF6 NET1 NEUROD1 NHSL1 NME2 NR2F2 NREP OR1A2 OR2H2 OXLD1 OXR1 PACRG PCED1B PCSK1 PDCD4 PDE4D PDE8B PDK2 PDP2 PDZD2 PIGC PITPNB PITX2 PLCG1 PMFBP1 POU2F1 PRCD PRDM2 PRKG1 PRSS3 PSMD5 PTN PTPRF RAB40C RBM4 RBMS3 RGMA RGS17 RHOQ RIT2 RNF14 RNF32 RPS6KC1 RTCB RUNX1 RXRB SEC22C SEMA3A SEMA4G SFMBT2 SHROOM1 SLAMF8 SLC11A2 SLC1A4 SLC35A3 SLC67A1 SLC9B2 SLMAP SMCHD1 SOCS4 SOD2 SORBS2 SORT1 SPATA31G1 SPIRE1 SPRY1 SPX SRI ST6GALNAC5 STARD13 STEAP2 STK3 SUPT3H SVIL SYNE2 SYNE4 TAF3 TAFA2 TAGLN2 TCERG1L TCF12 TCIM TCP10L TGIF1 THAP2 THAP4 THOP1 TMCO1 TMEM167B TMPRSS3 TOLLIP TP53BP1 TPD52 TRIM58 TSPO2 TTBK2 TUBGCP5 TVP23C TVP23C-CDRT4 U2AF1L4 UBE2E3 UGT1A1 VGLL4 WDR27 WDR31 WT1 WWC1 WWP2 YAP1 ZBED8L ZBTB33 ZDHHC14 ZFAND6 ZNF135 ZNF239 ZNF512 ZNF76 ZRANB1 ZWILCH

Column: 13073_2020_794_MOESM2_ESM.xlsx-Table_S4-Unnamed_6
Genes (20): CAST CCR1 DENND2A ETV6 IQGAP2 LAMA2 LIMCH1 NET1 NTRK2 PTPRF RNF130 RUNX1 SAT1 SLAMF8 SLC1A4 SPP1 TENT5A TTLL7 ZFTRAF1 ZHX3

Column: 13073_2020_794_MOESM2_ESM.xlsx-Table_S4-Unnamed_7
Genes (22): AQP9 ASTN1 BLCAP BNC1 COL4A5 CPE CYGB DHRS4L2 DUSP22 GRK3 LEF1 MAL NET1 PDE8B PDK2 PTPRF RGMA RGS17 SORBS2 SPX WT1 WWC1

Column: 13073_2020_794_MOESM2_ESM.xlsx-Table_S6-Unnamed_8
Genes (881): ABCG4 ABHD2 ABI2 ACAP3 ACER2 ACLY ACSF3 ACTB ACTR2 ADAMTSL5 ADCY3 ADCY7 ADD1 ADGRB3 ADGRL2 ADIPOR1 ADM2 ADRB2 AEBP2 AGAP1 AGPAT4 AGRN AHCYL1 AIP AK4 AK7 AKAP11 AKIRIN2 ALAS1 ALOXE3 AMOTL1 ANKFY1 ANKRD11 ANKRD35 APOL1 APOL6 APOM APRT ARHGAP12 ARHGEF1 ARHGEF19 ARID1B ARL1 ARL13B ARMC7 ARVCF ASB6 ASIP ASPSCR1 ATF1 ATF3 ATF6B ATG4D ATN1 ATP2A2 ATP2B4 ATP6V0B ATXN3 AVPI1 B3GLCT B9D1 BANP BATF BBC3 BCAS3 BEND4 BICDL1 BLMH BNIP2 BPNT2 BRF1 BRI3BP BRK1 BTAF1 BTBD9 C17orf58 C3orf70 C5orf58 C6orf136 C6orf47 CA10 CABIN1 CACNA1A CACNB4 CAMK2D CAND2 CANX CAPNS1 CASP8 CASP8AP2 CATSPERG CBFA2T2 CBX7 CCDC102A CCDC110 CCDC12 CCDC126 CCDC127 CCDC30 CCM2 CD320 CD79A CD81 CD8A CD96 CDC14B CDC34 CDC42EP4 CDC6 CDC7 CDCA4 CDH1 CDH12 CDH23 CDHR5 CDK8 CDKN1B CEBPD CELSR3 CEP120 CEP70 CEP85 CERS2 CERS4 CFAP144 CFL2 CHCHD6 CHEK1 CHID1 CHLSN CHMP7 CHPT1 CHST10 CIZ1 CLASP2 CLCN1 CLDN10 CLDN19 CLEC16A CLIP1 CLSTN2 CMC1 CMIP CMPK1 CNNM3 CNPY3 COL12A1 COL23A1 COL8A2 COMMD7 COPG2 COPS9 COX6C CPAP CPLANE2 CPOX CPT1A CRELD1 CRLF3 CROCC CRTC1 CSNK1G2 CTDSP1 CTNNBL1 CTSC CUL1 CXXC1 CYP4F22 CYTH1 CYTH2 DAXX DAZAP1 DBNDD1 DBT DCAF1 DCAF5 DCTN2 DDHD2 DDOST DDX17 DDX21 DDX6 DENND11 DERL3 DGAT1 DGKI DGUOK DHDDS DHPS DHX16 DHX30 DHX36 DIP2A DIP2B DKK3 DLC1 DLG4 DLX1 DNAH2 DNAJB6 DNM1 DOK2 DPP7 DRG1 DSN1 DSTYK DUSP7 DVL1 DYNC2LI1 E2F1 EDEM2 EEF1A1 EEF1A2 EEF2 EEFSEC EFNB2 EHD1 EI24 EIF2AK1 EIF2AK4 EIF2B3 EIF2B5 EIF3A EIF3D EIF4G3 ELK4 ELL ELP6 EML2 ENG ENTPD6 EPG5 EPHB2 EPOP ERCC3 ESRRA ETFA ETNPPL EXD3 EXO1 EXOC6B EXPH5 EZH1 FAM161A FAM177A1 FAM20C FAM234A FAM53A FAM78A FANCG FANK1 FASN FBLIM1 FBRSL1 FBXL18 FGF3 FGFRL1 FH FHL1 FIS1 FMNL1 FMNL2 FMOD FNBP4 FNDC7 FOXO6 FRAS1 FRMPD2 FRS2 FTL G3BP2 GALNTL6 GAN GATAD2B GDE1 GDF2 GDPD5 GFRA3 GGNBP2 GIPR GJC2 GKAP1 GLE1 GMEB1 GMFG GMIP GNAI2 GPAA1 GPBP1 GPC5 GPN2 GPR132 GPR19 GPR3 GRB2 GRIA1 GRIK4 GRIN2C GRK6 GRPEL1 GRPEL2 GRSF1 GSTM4 GTF2F2 GTF2I GTF2IRD1 GTSE1 GXYLT1 H1-8 H2AX H2BC5 HABP4 HADH HAX1 HCFC2 HDAC1 HELZ HERPUD1 HFM1 HGFAC HIC1 HIPK3 HK1 HMX2 HPCAL1 HSD17B12 HSP90AB1 HSPB1 HTT ICAM3 IER2 IFT57 IFT88 IKZF1 IL15RA INO80 INO80B INPP5A IP6K1 IPO13 IPO8 IRF1 IRF2BPL ISLR2 ITGA3 ITGAV ITGB5 ITPK1 JADE1 KANSL3 KAT6A KCNC2 KCNH2 KDELR3 KDM2A KDM4C KEAP1 KHDC4 KIAA0753 KIAA0930 KIF1A KIF1B KIF21B KIF3B KIF3C KIFC1 KLF5 KLHDC9 KLHL11 KLHL24 KMT2D KREMEN2 KRI1 KRT15 LAMB3 LAMP1 LARP1B LARP4 LARS1 LCN12 LDB3 LFNG LGALS1 LHX4 LIMK2 LIN54 LMF1 LMNA LMNB1 LMNB2 LRRC23 LRRC25 LSP1 LUZP1 LZTS2 MADD MAFA MAGI2 MAP3K1 MAP4 MAP4K1 MAP7D1 MARCHF2 MARK2 MATCAP1 MAVS MCF2L MDM2 MDM4 MDN1 MECR MED13 MEGF6 MEGF9 MEIS2 MELK MEST METRNL METTL21A METTL5 METTL9 MFN2 MFNG MGA MGST3 MIEF2 MIGA2 MINK1 MIS12 MKRN1 MMP15 MOB1A MON1A MPP2 MPV17L2 MRAP MRI1 MROH1 MRPL14 MRPS26 MSI2 MSMO1 MT1F MTCH2 MTCL2 MTDH MTRES1 MTRF1 MYF5 MYL5 MYLIP MYLK2 MYO1C MYO9B N4BP3 NAA40 NADSYN1 NALF1 NAP1L4 NAXE NCAPD3 NCOA2 NDE1 NDUFS5 NDUFS8 NDUFV3 NELFB NEMP1 NFIC NFIX NGEF NHSL3 NIBAN1 NKX6-1 NLGN1 NMUR1 NOMO2 NOTCH2 NPEPPS NPR3 NPW NRIP1 NSD1 NSMAF NSUN2 NSUN5 NTF3 NTRK1 NUAK1 NUCLEOLIN NUDCD2 NUMB NUMBL NUP155 NUP210 NUP93 OBP2A OCEL1 ODF2 OGDH OPA3 OSM OTX1 OTX2 P2RY2 P4HA2 P4HB PABPC1 PAK4 PAQR6 PARP1 PAXBP1 PBX2 PCDH18 PCNP PCNX3 PCYT2 PDCD10 PDE1C PDE6B PDE9A PDS5A PEBP1 PEMT PEPD PER2 PGP PHF10 PHF20 PHF21A PHF3 PIANP PIK3CB PIK3CG PIP4K2A PIP5K1C PISD PITX2 PKN3 PLA2G15 PLBD2 PLCB1 PLCD3 PLEKHA5 PLEKHG3 PLEKHG5 PLS1 PLXDC2 POC1A POC1B POLE POLR2A POLR2E POM121L2 POMC POP7 POTEJ POU3F2 PPIA PPP1R15A PPP2R1A PPP4R3A PPP6R2 PPP6R3 PPT1 PPTC7 PRC1 PRKCE PRKCZ PRKDC PRMT9 PRR14L PRR5 PRRC2A PRRG4 PSAT1 PSD4 PSMB2 PSMD14 PSMD8 PSRC1 PTBP1 PTGFRN PTPDC1 PTPN6 PTPRE PTTG1IP PUS7 PXN PYROXD2 QRICH1 QSOX2 R3HCC1 RAB35 RABAC1 RAC2 RAD51B RAD52 RAD54L RAD9A RALGDS RALY RANBP2 RANGAP1 RAP1GAP2 RAPGEF1 RASA3 RASGRP4 RASSF5 RBM20 RBM39 RBM6 RBSN RC3H2 RCN3 RCOR1 REPS1 RFC2 RFT1 RFTN1 RFX1 RGL1 RHBDD2 RIC8A RIN2 RMDN2 RMDN3 RMI2 RNF114 RNF123 RNF19B RNF215 RNF38 RNF8 RNFT2 RNH1 RPE RPL29 RPL41 RPRD2 RPS3A RPS6KA1 RPUSD2 RRP36 RTN4RL1 SAE1 SAMD11 SANBR SART1 SBF1 SBNO2 SCAPER SCFD2 SCRIB SDF4 SDHAF1 SDSL SEC31A SEL1L3 SEMA3B SEMA3G SENP2 SERBP1 SERTAD1 SETDB1 SFR1 SFXN4 SFXN5 SGK1 SH3BP1 SH3BP2 SH3RF3 SHISAL2A SHKBP1 SHMT1 SHPRH SIL1 SIRAL2 SLC10A7 SLC11A1 SLC12A7 SLC16A13 SLC22A15 SLC22A31 SLC25A23 SLC25A3 SLC25A33 SLC26A6 SLC29A2 SLC37A3 SLC38A10 SLC3A1 SLC3A2 SLC43A1 SLC4A2 SLC66A2 SLC7A7 SMAD7 SMAP2 SMARCA2 SMG6 SMIM14 SNAP47 SNRNP200 SNRNP70 SNTG1 SNX4 SNX5 SNX8 SOCS6 SORBS1 SOS1 SP4 SPEF1 SPEG SPG7 SPINK2 SPIRE2 SPPL2B SPRED2 SPRYD3 SRD5A3 SRGAP3 SRPK2 SRRM1 SSBP4 ST6GAL1 ST6GALNAC4 STAT2 STK3 STRA8 SUB1 SUGCT SULT2B1 SYF2 SYNGR1 SYTL1 SYTL3 TAF5 TANGO2 TARBP1 TBC1D15 TBC1D24 TCEA1 TCF7L2 TCHP TEC TEDC1 TENT5A TET2 TEX101 TEX35 TFB1M TFCP2 TGFA TGFBR3 TGOLN2 THNSL2 THOC5 TIPE1 TLDC2 TLE5 TMEM101 TMEM161A TMEM184B TMEM214 TMEM39A TMEM52 TMEM59L TMEM94 TNFAIP2 TNIK TNXB TOP1MT TOR1B TPD52 TPRA1 TRAFD1 TRARG1 TRIM26 TRIP11 TRIP6 TRMT61B TRNAU1AP TRPC1 TSEN2 TSNARE1 TSPAN17 TSSC4 TTC17 TTC8 TTLL4 TTYH3 TUBB TUBGCP2 TULP3 UBE2D1 UBE2D3 UBE2J1 UBE2N UBE2Q1 UHRF1 UIMC1 ULK1 UMODL1 UNC13A UNKL UPF1 UQCC1 URI1 USP22 USP24 USP39 USP46 UST UTRN VAPB VASP VAV1 VIPR1 VKORC1L1 VOPP1 VPS37C VPS37D VRK1 VSNL1 WDR25 WDR36 WDR43 WDR6 WDR82 WEE1 WIZ WNT10A WNT9B WRAP73 WRNIP1 WWOX WWP2 YJU2 YPEL2 YTHDF2 YWHAG ZBTB4 ZBTB7B ZBTB9 ZC3H4 ZCCHC7 ZDHHC7 ZDHHC8 ZFAND2B ZFAND4 ZFAND6 ZFP36 ZFPM1 ZFYVE1 ZKSCAN2 ZMIZ1 ZMYM1 ZMYND11 ZMYND8 ZNF212 ZNF215 ZNF250 ZNF267 ZNF276 ZNF30 ZNF34 ZNF354B ZNF407 ZNF444 ZNF48 ZNF487 ZNF546 ZNF589 ZNF621 ZNF680 ZNF782 ZNF891 ZSWIM6 ZUP1

Column: 13073_2020_794_MOESM2_ESM.xlsx-Table_S9-Unnamed_4; 13073_2020_794_MOESM2_ESM.xlsx-Table_S9-Unnamed_12; 13073_2020_794_MOESM2_ESM.xlsx-Table_S9-Unnamed_20; 13073_2020_794_MOESM2_ESM.xlsx-Table_S9-Unnamed_28; 13073_2020_794_MOESM2_ESM.xlsx-Table_S9-Unnamed_36; and 6 more
Genes (28): ADD1 ASXL1 CCT2 CDK17 CFAP97 EFS EMC9 ENTREP3 FRYL HM13 INMT KIAA0513 MUC5AC NCOR2 NDUFS4 PANX1 PARD3 PDP2 RAD21 RASA1 SAMD13 SIDT2 SLC37A1 SLC9D1 SMTN TEX44 TIMELESS TMEM237

Column: 13073_2020_794_MOESM2_ESM.xlsx-Table_S10-Unnamed_3; 13073_2020_794_MOESM2_ESM.xlsx-Table_S10-Unnamed_12; 13073_2020_794_MOESM2_ESM.xlsx-Table_S10-Unnamed_19; 13073_2020_794_MOESM2_ESM.xlsx-Table_S10-Unnamed_27; 13073_2020_794_MOESM2_ESM.xlsx-Table_S10-Unnamed_35; and 5 more
Genes (6): AURKC CRISP2 LRRC27 NTSR1 RNF39 SLFN12
